Paper: PMC9062077
Source: Rummagene, which extracts columns of genes from supplementary tables. Genes are given as human symbols even where the study used another organism, and not in the table's order.

Column: fonc-12-818447.nxml--Unnamed_0
Caption: T cell transcription factors, cytotoxic factors, checkpoint markers, and homing markers, as summarized in **Table 2**  The genetic profile of ACT products and their association with antitumor immune responseEOMESHighLowIFNGCTLA-4CCL5
Genes (7): BCL6, CST7, FOXP3, GZMH, KLRG1, PTPN6, XAF1
